Paper: PMC5674007
Gene lists read by software from the paper's tables and supplementary files (Rummagene). Names were converted to human gene symbols, whatever the organism studied; row order is not kept.

Column: 41598_2017_14788_MOESM3_ESM.xlsx-meta-Unnamed_8
Caption: in the S and B cohort, respectively, when comparing W5Y vs. NS (Supplementary Table **2**)  Supplementaty table 2
Genes (99): ACOT2, ADARB2, AHRR, AHSG, AKAP8L, ALOX15, ANGPTL5, ANPEP, ANXA4, ARID5B, ARSI, ATG14, AVPR1B, C11orf91, CACNA2D4, CCDC17, CCDC88C, CD72, CDC34, CDH4, CFAP299, CGN, CLEC16A, CNTNAP2, COL5A1, CPAMD8, CROCC, CYP2S1, DBX1, DDAH2, DLG2, EIF2B2, EIF2S3, ETV6, F2RL3, FAM110C, FBXO42, FCRL4, FGF17, GLI3, GNG11, GNG12, GPR139, GPR15, GRIK4, GSTO2, HIP1R, HOXA3, HS3ST1, HSD17B2, HTR5A, IGFBP6, ITGA2B, LARP4B, LRP5, MACF1, MACIR, METRNL, MITF, MRPS27, MTSS1, MTUS2, MYC, MYO1G, NID1, OR4C11, OTUD6B, PLXNA3, PRPS1, PRSS23, PTGDR, PTGDR2, RAB1B, RADIL, RASGEF1C, RNF40, ROS1, RSPO2, SCAP, SHANK1, SHKBP1, SLC22A4, SLC30A9, SLC45A1, SMIM3, SNTG1, TG, TOR1AIP1, TPST1, TRERF1, TRIM31, XKR6, YIPF4, YLPM1, ZBTB17, ZC3H3, ZMIZ1, ZNF225, ZNF543

Column: 41598_2017_14788_MOESM3_ESM.xlsx-B-Unnamed_10
Caption: in the S and B cohort, respectively, when comparing W5Y vs. NS (Supplementary Table **2**)  Supplementaty table 2
Genes (103): ADAMTS9, AHRR, AHSG, ALPK2, ANAPC5, ANKRD11, ANKRD30A, ANPEP, ARSI, ATG14, CACNA2D4, CAPN1, CAPZB, CCDC88C, CDC34, CDH1, CDK4, CFAP144, CFAP184, CFAP299, CNTNAP2, CUEDC1, CYP2S1, DDAH2, DGKK, DISP3, DLGAP1, DLGAP2, EBF1, ELK3, ESYT2, F2RL3, FAM110C, FOXG1, FOXL1, GATAD1, GPR139, GPR15, HECW1, HOXA3, HOXA7, HS3ST1, HTRA1, INPP5J, IQGAP2, ITGA2B, ITGAE, LONP1, MACIR, MITF, MRGPRE, MTSS1, NDUFC2, NID1, NKX6-2, NOTCH4, NPLOC4, OTUD6B, PCYOX1, PERM1, PIGV, PITX1, PLXNA3, PPP1R10, PRPS1, PRRT1, PRSS23, PTGDR, PTGDR2, PTMS, RAB1B, RAD21L1, RADIL, RASA3, RASD2, ROS1, RPL35, RRAGD, RSPO2, SHKBP1, SIK3, SLC22A4, SLC2A1, SLC45A1, SNCG, SNTG1, SORCS2, SPINDOC, SRP14, SSH3, TIMM22, TMEM154, TMLHE, TP53INP2, TPST1, TRERF1, TRIM31, USP11, WNT5A, ZC3H3, ZMIZ1, ZNF106, ZNF547
